Paper: PMC4980108
Source: Rummagene, which extracts columns of genes from supplementary tables. Genes are given as human symbols even where the study used another organism, and not in the table's order.

Column: 1600947_Tables_S1_to_S8.xlsx-Table_S4-Table_S4_Modulators_of_Aβ_and_tau_aggregation
Caption: http://advances.sciencemag.org/cgi/content/full/2/8/e1600947/DC1
Genes (14): APP HSPB8 STIP1 HSPB1 HSPA5 CRYAB BAG3 HS3ST2 GSK3B FKBP5 DNAJB6 GSK3A MAPT DNAJA1
